Paper: PMC8334369 (part 1 of 5)
Gene lists read by software from the paper's tables and supplementary files (Rummagene). Names were converted to human gene symbols, whatever the organism studied; row order is not kept.

Column: Table_1.xlsx-S5_miR-143_target_genes-Table_S5_Target_genes_of_miR-143-3p_miR-92a-3p_miR-26a-5p_based_on_the_miRTarBase_database
Caption: with DESeq2 (ver. 1.22.2) package for R with default settings (Love et al., 2014; **Supplementary Table 1**)  Click here for additional data file
Genes (47): FSCN1, HRAS, RREB1, CCN2, MYO6, AKT2, LIMK1, PTGS2, MMP9, CD44, ITGB4, COL1A1, BAG3, FHIT, KLF5, MMP14, AKT1, JAG1, CYP2C9, DNMT3A, NR2C2, SDC1, HK2, SERPINE1, MMP2, IL13RA1, BCL2, DTNB, COL3A1, BRAF, MAPK7, HNF4A, KRAS, ITGB1, NFATC1, MMP13, NFKB2, DDX6, MDM2, GABARAPL1, TLR2, IGF1R, OSBPL8, TNF, FNDC3B, SACK1F, MACC1

Column: Table_1.xlsx-S5_miR-143_target_genes-Unnamed_2
Caption: with DESeq2 (ver. 1.22.2) package for R with default settings (Love et al., 2014; **Supplementary Table 1**)  Click here for additional data file
Genes (39): SIRT1, RAD21, CCL8, NR1H4, HIPK3, ESR2, PTEN, CD69, MAP2K4, HDAC2, SOCS5, MAPK8, BCL2L11, PHLPP1, RGS5, FBXW7, KLF2, OSBPL2, MYCBP2, IKZF1, LASP1, HIPK1, OSBPL8, KAT2B, STAT3, CDH1, DNMT1, TP63, DUSP10, MYLIP, ITGA5, ARID4B, PCGF5, BMPR2, RFFL, TGFBR2, KLF4, CPEB2, MAPRE1

Column: Table_1.xlsx-S5_miR-143_target_genes-Unnamed_4
Caption: with DESeq2 (ver. 1.22.2) package for R with default settings (Love et al., 2014; **Supplementary Table 1**)  Click here for additional data file
Genes (74): STRADB, RCBTB1, NRAS, DNMT3B, LOXL2, JAG1, DUSP4, TRPC6, CPEB3, CCND2, LARP1, ESR1, ACVR1, NOS2, E2F2, PTPN13, PRKCD, PHB1, ST8SIA4, PTGS2, CPEB2, CHEK1, MYC, PLAG1, CDC6, IL6, CDK8, ITGA5, ATM, LIN28B, CKS2, CHD1, CCNE2, ADAM17, PIK3CG, ABCA1, PLOD2, IGF1, HGF, GSK3B, CCN2, MAP3K2, EZH2, DUSP5, PRDX3, WEE1, GDAP1, TDG, ST3GAL6, BAG4, ARL4C, AMACR, SMAD1, MALT1, IFNB1, PTEN, NRP1, NAMPT, CPEB4, HOXA5, CCNE1, MCL1, FUT8, TET2, TUT4, FGF9, HMGA1, CDK6, RB1, SERBP1, PIK3C2A, MTDH, HMGA2, SMAD4

Column: Table_1.xlsx-S7_miR-143_miR-92a_miR-26a_tau-Table_S7_Correlation_of_the_expression_of_miR-26a-5p_miR-143-3p_and_miR-92a-3p_and_their_predicted_target_genes_across_gestation; Table_1.xlsx-S7_miR-143_miR-92a_miR-26a_tau-Unnamed_1
Caption: with DESeq2 (ver. 1.22.2) package for R with default settings (Love et al., 2014; **Supplementary Table 1**)  Click here for additional data file
Genes (67): CPEB3, GSK3B, LIN28B, PTEN, ESR1, CPEB2, TDG, PLAG1, ITGA5, GDAP1, SMAD4, DNMT3B, CDC6, MYC, WEE1, PIK3C2A, RB1, CHD1, PTGS2, NRAS, STRADB, MALT1, JAG1, PLOD2, TUT4, CDK6, PHB1, PTPN13, CCNE2, DUSP4, EZH2, CCND2, CCN2, IGF1, MCL1, PRKCD, MTDH, BAG4, ACVR1, TET2, ST3GAL6, CDK8, DUSP5, ATM, NRP1, CHEK1, TRPC6, HGF, FUT8, LARP1, ABCA1, PIK3CG, LOXL2, SMAD1, ARL4C, PRDX3, AMACR, E2F2, CPEB4, HMGA1, MAP3K2, RCBTB1, SERBP1, ST8SIA4, CCNE1, ADAM17, NAMPT

Column: Table_1.xlsx-S7_miR-143_miR-92a_miR-26a_tau-Unnamed_5; Table_1.xlsx-S7_miR-143_miR-92a_miR-26a_tau-Unnamed_6
Caption: with DESeq2 (ver. 1.22.2) package for R with default settings (Love et al., 2014; **Supplementary Table 1**)  Click here for additional data file
Genes (36): DNMT1, SOCS5, MAPRE1, MAP2K4, KAT2B, RFFL, LASP1, BMPR2, OSBPL8, MYLIP, MYCBP2, CPEB2, RAD21, KLF2, ITGA5, OSBPL2, PHLPP1, HDAC2, MAPK8, SIRT1, DUSP10, ESR2, FBXW7, IKZF1, KLF4, BCL2L11, TGFBR2, STAT3, PCGF5, CDH1, PTEN, ARID4B, HIPK3, HIPK1, TP63, RGS5

Column: Table_1.xlsx-S7_miR-143_miR-92a_miR-26a_tau-Unnamed_10; Table_1.xlsx-S7_miR-143_miR-92a_miR-26a_tau-Unnamed_11
Caption: with DESeq2 (ver. 1.22.2) package for R with default settings (Love et al., 2014; **Supplementary Table 1**)  Click here for additional data file
Genes (41): ITGB1, NR2C2, KRAS, ITGB4, MMP14, FNDC3B, SERPINE1, HRAS, IL13RA1, COL3A1, AKT2, AKT1, CD44, BCL2, MAPK7, OSBPL8, BRAF, COL1A1, GABARAPL1, DNMT3A, TLR2, DTNB, CCN2, MACC1, PTGS2, NFKB2, MDM2, KLF5, NFATC1, BAG3, IGF1R, FSCN1, HK2, MMP2, FHIT, SDC1, MYO6, LIMK1, DDX6, RREB1, JAG1

Column: Table_1.xlsx-S11_Dynamic_miRNA_target_genes-Unnamed_1
Caption: with DESeq2 (ver. 1.22.2) package for R with default settings (Love et al., 2014; **Supplementary Table 1**)  Click here for additional data file
Genes (1285): PTX3, NUP93, NOTCH4, STAT4, AHR, TCL1A, TET2, BIRC6, MDM4, LOX, TNK2, FOXO3, SNAI1, PTGER4, CYP3A4, PPM1A, IRAK1, WDR37, CRISP2, CXCL12, IL2, SMARCA5, NFIX, MMP2, SETD2, DPYD, DUSP4, NR5A2, SIAH2, VAC14, PDE4D, SFRP1, RIN2, SLC7A5, MAFB, ASZ1, BTG2, FUT8, CEMIP2, BOD1, RARB, PSAP, PAK1, SOCS6, BRD3, FZD7, PIAS1, ADGRA2, MAGI2, GDAP1, TSC1, EIF4E, RPS6KB1, SH3PXD2A, SMAD4, SIRT6, PRKDC, SMAD7, LARP1, SLC16A1, EWSR1, PA2G4, FOXC1, VOPP1, TJP1, NFIA, WNT3A, WEE1, SLC31A1, GSK3B, RCAN1, PUM1, S100A1, WIF1, GATA3, TFAM, BECN1, PAPPA, TPM1, NKRF, STK11, ATG4C, CREB1, RUNX3, CDK2, MMD, HSPA5, IGF1R, CBL, SMAD5, HOXA1, PRKD1, NDRG2, STAT1, GIT1, TLR3, ARID1A, BAG1, BLCAP, ADAMTS6, NCOR2, GPS1, HOXB8, FBXO11, SOX17, MMP13, RAB21, ARHGAP19, MRC1, NFATC3, GRSF1, NFKBIA, MBNL2, MALT1, TLR4, SOCS4, PER1, EPHA5, IFNG, IMPA1, S100A8, ARHGEF3, L1CAM, SMURF1, CALCR, ZEB1, ATG4B, SERBP1, REPIN1, ADORA2B, DERL1, TCEAL1, MAPK9, FADD, KLF4, ABL1, FOXL2, TGFB1, PGRMC1, GRM7, KIF22, PPARG, KLF6, WNT7A, FHIT, SMN1, TRIM11, GALNT7, CLTC, ADAM12, TTN, MTAP, RAB38, PDGFA, SOST, YWHAZ, DCBLD2, VDAC1, TFDP2, RAB40C, ROCK2, TIAM1, ACVR1C, CDKN2B, APOE, BAG3, FGFR3, PLAG1, MYD88, ZBTB7A, MERTK, TCF21, ITPR1, THBS2, SIGLEC1, TNFAIP3, CDKN1C, ATG5, CEMIP, APP, PIK3CG, LGR5, AVEN, RFX7, CCNT2, CDKN2D, RCC2, CDC25A, PRKCH, PLPP3, STX1A, PAX6, RASA1, VEGFC, BCLAF1, ITIH5, HNRNPD, DKK1, TAL1, DOCK4, MIF, GPR85, COL21A1, SALL4, NFATC2, ZNF215, MBNL1, TUT4, FGG, ATF6, CDKN2C, CAPRIN1, NAV3, CD80, MXD1, TRIM27, CPM, FNDC3B, AMOT, NAIP, CYP2C19, ESR2, UBE2N, TRIM29, AKT3, NKIRAS2, TFEB, PIK3CB, SERPINI1, PLOD3, NOS3, IKBKB, KLB, BMP7, IGFBP2, COL3A1, CDC25C, GRB10, ATG9A, IL10RA, MAP2K4, PHLDB2, EFNB2, E2F2, PLAUR, ITGA6, CYP1B1, MYL9, EDNRA, FGF11, CCNJ, SMARCA2, CACNA1C, OTUB1, EZH2, THRB, AR, MBD1, PSMD9, BIN3, EZR, PTGS2, KIF1B, SNX19, SPI1, PROM1, RNF11, MID1, PRRT2, SNAI3, BCL11A, TRAF3IP2, RET, BAX, PROX1, KCNH1, ACKR3, ACTN1, CPNE3, CERS2, WNT1, NECTIN1, SATB1, GALC, TRAF7, TAP1, MMP24, DICER1, CCNA2, SP4, MAP3K9, AQP4, WDR77, JAK2, MMP7, PRKCE, BRAF, BCL7A, KDM5B, DAAM2, SIRT7, IL10, ASCL1, NOTCH1, RAP1A, TICAM1, CAB39, ZFX, PIK3CD, ZMPSTE24, ST8SIA4, NEDD4L, NUMB, EPN2, PURA, TWIST2, BACH2, TCF7L1, UBAP1, CD8A, HES1, ICAM1, PTPN14, FOS, CX3CL1, APAF1, KLF15, OSBPL8, TUG1, DDAH1, KIF23, TNFRSF10B, CPEB2, DPYSL2, VEZT, JAG1, TIMP3, TBC1D9, IL6, DOCK6, PHLPP1, HMGCR, ITGA3, MN1, PLK2, ANK3, EDN1, PPP1R10, CDC6, LOXL2, PLAT, EIF4EBP1, SEPTIN7, ADAM9, CYP11B2, SNIP1, TM4SF1, CTSC, NR2F2, TGFB3, SNX6, NFE2L2, SLC6A8, RNF144B, CCL2, MZF1, CCNF, FASLG, TP63, PPIC, SSX2IP, KIT, GRM4, TM9SF3, GNAI2, SOX9, DDIT4, PGR, FERMT2, RPS6KA3, TPD52, JPH2, IFNB1, GLUL, PABPC1, MBD2, IL1A, NOS1, PTPN23, KAT2B, CACNB3, CD24, UGT2B15, GAS1, DUSP10, FOXD1, PAM, NAMPT, TCEAL9, MDM2, HIF1A, TRIB2, HOXB3, CREB5, POU5F1, TFPI, NCOA3, MYC, ARTN, TARBP1, TTK, CCN1, AGTR1, TAB3, WNT2, PATZ1, COL4A1, CLCN3, INPPL1, CDH1, RALA, TP53BP2, PAK4, TUSC2, IMPDH2, SOD1, CHEK1, MRPS27, IGF2BP1, CASR, MAP3K1, ARPC5L, GDF5, MYO6, HMGN5, DNM1L, IGF1, PPP1R13B, OIP5, GABBR2, WNT5A, HIPK2, ARID3A, EGLN1, BAP1, AKT2, BMP4, FMNL3, RECK, BCL6, ID4, CAV2, HMOX1, MAPK1, ITGA11, STMN1, FMOD, EED, MARCKS, LIF, PIK3R2, CNOT6L, ABCB9, RPA1, SLC7A6, LAMC1, PTPRD, RARA, MYCN, RAVER2, ARL2, TICAM2, GFRA3, MYBL1, MAPK14, S100B, PINK1, CD93, HOXD10, STUB1, PPP1CC, CCNG1, CDKN1B, MLEC, TWF2, TNFAIP2, NDST1, MTCH2, THBS1, AURKA, RREB1, VIM, VHL, TMEM92, OTUD7B, CCND3, CCND2, TRIM2, FBN2, SPRED1, TRPC6, MFN2, ARHGDIB, VAMP2, ANGPT2, ERN1, PRRX1, COPS5, TGIF2, MXI1, ITGB4, CDK6, PPP1R13L, CPEB1, HDGF, ROBO1, TACC3, DKK2, NLRP3, KDM5C, PEA15, PAX7, ARNT, LDHB, FGF2, SUZ12, MAT1A, TLR2, RGS3, PTPN7, MYB, SMAD2, TRPS1, HAS2, BTBD3, ADAM17, EID1, PRDX6, TP53, LRP6, APC, ETS2, LCN2, SRSF10, CARD10, CTNND1, PTPRN2, SP3, NOS2, TNFAIP1, PDCD4, SLC27A1, SYK, TBCCD1, SETDB1, NT5E, SMC1A, RUNX2, CDC34, RHOC, PRMT5, LGR4, FBN1, ATM, CXCL2, IL13RA1, HMGB1, BMAL1, PTCH1, E2F3, SMR3B, SENP1, FOXA1, ST3GAL6, AGPAT2, MAGEA2, RCBTB1, ST14, USP13, IFNAR1, TGIF1, KDM2A, STX16, LRP2, ROCK1, TRIM71, EGR2, SERPINB5, TGFBRAP1, SAPCD2, RAX, IL7, UGT2B17, COL15A1, WASF3, DGUOK, USP18, MTOR, YOD1, AIP, MMP15, TBX21, LAMC2, GRN, BRAP, TRAF4, NOTCH2, RELN, SRGAP2, SMAD1, LIN28B, ARF4, HRAS, PDGFRB, MMP16, LZTS1, TP53INP1, ZBTB10, ZNRF2, CDC14A, TUBB4B, ARL4C, IL1B, RMND5A, MTA3, SOX7, ADGRL4, DIRAS3, RASAL2, SERPINB9, SIRT1, SLC6A4, JMY, KDM4A, SAV1, KCNN4, ERBB3, DNMT3A, NRAS, FKBP1B, INHBB, CHUK, SCARB1, CD99, OSTM1, GAB2, NLRC5, NCSTN, FZD6, NEUROD1, CFTR, CDC42, LIN28A, ARHGAP12, PTPN11, MCL1, YAP1, RHOU, ANP32A, CCNL1, TRIM68, HOXA9, SP1, BCL10, ZHX1, MST1, CDX2, PKM, MAP2K1, ERG, HDAC4, REG4, GLI2, LASP1, ERBB2, MAGEA3, NCAPG, PRKCD, SSRP1, MGMT, ESR1, WWP1, HS3ST2, GRB2, TGFBR3, FZD5, MAPK7, CDYL, DUSP2, CUL2, DMTF1, HOXA7, SRCIN1, PLOD2, PUM2, ANXA1, NFKB2, MEIS1, TRAPPC2B, DMAC2L, CCL22, TGFBR1, RHOB, RAB1A, CADM1, DDR1, BMPR2, CRK, HIP1R, CTNNBIP1, XIAP, YWHAG, PAX3, IMPDH1, PXDN, CYBB, IL11, MAP2K3, HDAC7, PPIF, LRG1, CHD1, TCF7, TDG, RB1, PIN1, MUC1, CYP2C9, PTPRF, PDS5B, TSPYL2, FGB, PRAP1, GADD45A, FBXW7, TWF1, CCL5, SEMA7A, EBP, COL10A1, ADAMTS9, EIF2S3, CRKL, TERT, MT1M, STAM2, HSPA1B, NCAN, HMGB3, XBP1, TNC, TGFA, FURIN, RAB14, DTL, KREMEN2, YY1, TOB1, ICOSLG, ADA, CYB5A, GABARAPL1, TFF1, HAX1, CTNNB1, TIMP1, PRKCB, AGO2, ZFPM2, DNMT1, RAF1, MFF, FMR1, FMN2, THBS4, ADAM10, COL1A2, FASN, ISCU, ARG2, CD151, CKS2, PODXL, GSE1, DDX6, HNRNPK, MYT1, MAP3K8, KLF9, CDH2, CASP8, RAB5A, NR2C2, BSG, AKT1, MAP3K2, SIAH1, PRDM1, PPM1E, CDK7, RAN, CBX4, RGS17, ITGA5, EGFL7, IRAK2, CEACAM6, MEOX2, IRS1, MAGEA6, CDK8, BIRC5, CEBPB, CDH11, MECP2, SULT1E1, BCL2L11, BBC3, NFIB, TCF4, DUSP5, ITGB1, ILK, HDAC1, HMGXB4, SLC22A7, KLF11, MT-CO2, LRRFIP1, TREM2, ARIH2, LOXL4, DAXX, CAPNS1, ELMO2, PHLPP2, ANLN, UVRAG, CYP19A1, NR0B2, IL6R, CD40LG, APOBEC3A, BDNF, PTBP1, BAG4, DOCK7, RBP2, PTP4A3, E2F1, FGFR1, H2AX, GATA2, HMGA2, SELE, TRIB3, PCNA, HLA-G, MBNL3, ZEB2, ALDH5A1, EYA2, FOXJ3, MAP3K5, DND1, DTNB, MMP9, CDC27, RNASEL, PCGF2, FUT4, PIAS3, ZFP36, ERBIN, PIK3CA, MET, SPRY2, PRKCA, ZNRD2, RHOA, TGFB2, HOXA10, SHC1, CCKBR, KCNH2, SLC2A4, FGFRL1, THAP2, MMP14, GPR78, FSCN1, DKK3, RASSF2, LEF1, CFH, SERPINH1, TAF9B, PDGFRA, RPS7, BMF, ZAP70, CCNT1, TBK1, AXIN2, KLHL20, LDHA, RAC1, UBE2I, EFNA1, CSF1, RAP1B, SDC1, SGMS1, HK2, FAS, SOX4, NR4A2, FEN1, QKI, ATG4D, AGO4, STK3, CLDN1, ACVR1, VCAM1, HBP1, GJA1, SKP2, RAD51, FGF9, SFPQ, CORO1A, PCBP1, CCDC88A, PTTG1, GAPDH, DRAM1, MAPK8, PRDX3, SLC7A11, HOXB5, UBE3C, ABCB1, CLOCK, CYLD, AXL, HECTD2, MTA2, CCNE1, PTGES2, CDC7, NCAM1, ATXN1, HPGD, PRKAA2, SOS1, INSIG1, PHB1, NOX4, LMO2, HSP90B1, CDKN3, ATF1, FKBP5, RICTOR, RHOT1, NRP1, NOTCH3, SMAD3, ABCG2, ADM, SACK1F, PIK3C2A, CCR7, MTMR3, TGFBR2, NF2, SEMA3A, FSTL1, REV3L, ACSL1, FLOT2, FLT1, CASP7, TMEM54, HNF4G, MAGEA12, PTBP2, SMARCA4, BCL2L1, HOXC8, RARG, PIK3R3, ECT2, ETS1, BLTP2, HNF4A, NTF3, MAP4K3, DOCK5, RDX, MSH6, IL4, UBE2F, HOXB7, LATS2, COPS8, TWIST1, DVL2, STAT5A, POLD1, TFAP2C, VDR, NASP, PTPN9, CXCL8, MEF2C, AMFR, FN1, INSR, TOX, BCL9, IL32, DNMT3B, BRCA2, TFCP2, FZD4, PPP2R5C, MEN1, TGFBI, CDKN1A, IL13, TFF2, SLC45A3, BRCA1, ITGB3, DNPEP, FGF5, FAM162A, NFAT5, OSCP1, MAZ, ROR1, ANGPTL4, AGO1, TOM1, BCAR1, LAMP2, ACSL4, SET, IL12A, PPARA, LIMK1, ATG14, KLF12, CDK2AP1, ADGRE5, IGF2, POLR3G, FOSL1, COL4A2, NANOG, DEDD, LPP, TNF, CCND1, ACTC1, TIMP2, VEGFA, FRAT2, BCL2, IL21R, SERPINE1, NID1, ACVR2B, RB1CC1, LAMB3, LRRC32, STAT6, FOXP1, HGF, BNIP3, TNFSF10, SLC11A2, CCN2, HYCC1, MUC2, CASP3, RXRA, IGF2BP3, KLF5, CCR1, SND1, SPIN1, SIRT2, JUN, PRKAB1, SOD2, RPS23, ATP7A, ALCAM, BMP1, TET1, MEPE, SOCS1, GATA6, ANKRD46, CDKN2A, SNAI2, ATG7, EGFR, UHRF1, NFATC1, CCNG2, PTK2, CXCL10, HOXA5, ESRRA, RHO, SOCS3, FAF1, SOCS2, PIK3R1, WNT4, BNIP3L, EYA1, DNAJA4, CDK4, SNCA, SOD3, WNK1, NLK, FOSL2, SRSF11, BMI1, EPB41L3, FGA, BCL2L2, PPM1D, MSH2, CD276, GABRA3, UCP2, CARM1, PLCE1, SMO, BASP1, SFRP2, CDH5, PITPNC1, SLC2A3, DHFR, TEK, AMACR, ERBB4, CASP9, CCL3, RAP2A, FOXO1, EVI5, CSNK2A1, SPARC, FGF7, DLL1, CTDSPL, COL7A1, SH3GL1, ZNF513, CPEB4, NEUROG1, UNG, AURKB, KDR, OSBPL6, CREBZF, JUNB, NKD1, TRAF6, MAP3K11, COL1A1, E2F5, SRF, CLU, NMI, SRC, MACC1, POU2F2, CCL20, DYRK2, PBX3, ACVR1B, CTTN, LDLR, PDGFC, REST, GREM2, RAB27A, MAPT, SEMA6A, MITF, CAV1, PTEN, PRPS1, ATG4A, FANCM, DNAJB11, CCL4, BTRC, IGFBP1, DUSP1, CNOT6, SYT1, NR1I2, PARP1, SOX5, TOPORS, PDGFB, SLPI, UHRF2, CBX3, OXTR, LFNG, ELAVL1, TMEM184B, CTCF, SOX2, EYA4, PTPN13, ITGA7, ZHX2, RTN4, ALDH1A1, ABCA1, HNRNPA2B1, ST7L, ELN, TMED7, TET3, PCBP2, CTBP2, MSLN, KL, ATP5F1B, NFKB1, KEAP1, HMGA1, TNRC6A, MTDH, RASGRP1, EIF4A2, ZNF217, TAB2, COL5A2, LIN7A, TRAF3, CD274, STAT3, PIM1, CXCR4, CDK1, LPL, DLX5, RND1, RRM2, CPEB3, CCNE2, COL5A3, STRADB, RUNX1, PLK1, VPS51, EIF3J, GALNT16, KHSRP, SIKE1, WASF2, KRAS, CSF1R, MPL, CD44, COPS6, MAP4K4, MMP11, FOXA2, ULBP2

Column: Table_1.xlsx-S11_Dynamic_miRNA_target_genes-Unnamed_3
Caption: with DESeq2 (ver. 1.22.2) package for R with default settings (Love et al., 2014; **Supplementary Table 1**)  Click here for additional data file
Genes (766): RBL1, IRF4, EGR1, PPARA, GPC3, FBXO31, CALN1, KLF17, BMF, PFKP, MYCBP2, TP53I11, VIM, MTHFD1, ARHGAP12, CASP3, XRN2, BACE1, WEE1, DNAJC3, SRSF1, HIF3A, YBX3, MYOCD, DLC1, HBP1, MAP3K9, DNMT1, NEDD4L, ZDHHC9, ROCK2, MAPK9, BNIP2, CPEB2, EIF4E, RXRA, MDM4, ACAT1, MBD2, PUM2, BRD7, RUNX3, YY1, VEGFC, STAU1, SLC1A2, TMED7, ETV1, ESRRG, CYLD, SOCS5, TACC3, NPTX1, TFRC, P4HB, EP300, ONECUT2, MSC, CLOCK, YAP1, RUNX2, TBXA2R, ATM, BRCA1, NAA10, HDAC8, ALCAM, CDK1, MNT, RAB34, CCR6, NODAL, FGFR3, BCL2L11, NLN, BTC, JAK1, MDM2, GEMIN2, MED1, ESR1, WT1, BCL9, BECN1, EGLN3, SRR, IL25, HDAC6, SP1, IL1A, ELMO2, LATS2, ADAM12, RGS5, ERRFI1, PRTG, TLR7, PIK3R3, SH3BGRL, NR4A2, ISL1, CCN1, GATA4, ATRX, IGFBP3, LDHA, FHIT, WNT2B, MAPK4, ERGIC3, SMAD5, NSUN5, ABCB9, CDH11, TXNRD2, DUSP10, SMARCD1, FRAT1, MMP16, BASP1, TGFA, PTPN13, BMI1, DDX5, ARID1A, PHLPP1, EZH2, RBMXL1, SREBF1, ATG2B, FOXO3, COL4A1, CCNE2, SRC, FOXO1, STARD13, KAT2B, UCP1, PIK3R2, TP63, PIK3C2A, DIMT1, ACVR2B, HOXA9, ATG7, SCD, DRD1, TLE3, HSPB2, RASSF1, CDK9, RAD52, HOXB5, RAP1B, ZNFX1, CHMP2B, PKNOX1, PPA1, NDST1, LEFTY1, COL3A1, CDC6, ZWINT, CRKL, RAB23, NF1, DICER1, VEGFA, FGB, NRG1, EIF4G1, KSR1, CYP4Z1, LASP1, XRCC3, HNF4A, SDHD, SPRED2, DOCK1, GPX2, NOTCH1, PRDM1, PRMT5, NR3C1, SIRPA, HES1, FUT8, TCF7L1, SUZ12, PRKCZ, FLT1, CORO1A, RAD23B, NR1H4, NLK, CAMKK2, DAPK2, DNMT3B, KLF11, EDNRA, FBLN5, MRE11, CCNG2, MAP3K12, PTGS2, LDLR, MFN2, CKB, RND3, CRIM1, THSD7A, SPTAN1, LEFTY2, PTK2, SEC23A, SATB2, NFKBIB, TNFAIP8, PRDX2, CCBE1, KDM6B, TIMP3, YES1, FHIP2B, DNMT3A, CTDSP2, ITGA5, PTPRO, SMAD2, GOLT1A, RAC1, GPR78, KLF13, PIK3R1, NCAM1, DAB2, TGFBI, CLTC, SPRY3, BCL2, LIMS1, SMAD7, PTGR1, PTPRD, LEPR, XBP1, SNAI2, FGA, CDKN1A, ZFPM2, PPARG, NEK2, CBX7, MST1, MITF, ADAR, VMP1, ABCA1, IKBKB, CD82, VAC14, NTRK2, GADD45A, PAK2, BCL2L1, MICA, NCOA3, NABP1, RBL2, CMPK1, GLI3, PTPN2, CYP19A1, GNAI3, TFAP2A, LIMK1, NTRK3, CYP7B1, BAMBI, TMC7, PEBP1, EZR, MGMT, BNIP3, DYRK1B, MBNL2, POU5F1, COL4A2, TP73, SRF, SIGMAR1, CEBPB, LOX, HOXD8, RSU1, IGF2BP1, SHC1, PKD1, CDH1, CCNA1, TSG101, DKK2, SH2B1, CCNG1, PFKL, GRB10, ABCC2, SPRY4, FIS1, BAX, DIRAS3, INPP5A, ARID4B, ERBIN, MTA1, MT-CO2, SGPP2, PCBP1, GPD1L, PIN1, IL23R, STK40, AR, TNFSF12, HMGB1, RICTOR, PDGFRB, MMP7, NKD1, RGMA, CPT1A, ID2, REPS2, TUBB3, KCNJ10, DCX, HDAC5, RET, ITGB1, LRRC8A, BBC3, RIN2, NRAS, PDCD10, EGLN2, ENG, BMPR2, EI24, GRB2, SH3PXD2A, IFNG, TXN2, SATB1, PHLPP2, DENND2D, LRP1, PDLIM7, SIRT1, TXNIP, CTNNB1, EMSY, NPNT, CXCR4, FOXP3, MLH1, ZEB2, SOX2, REST, SOX7, SMAD3, MYLIP, HOXA1, COL5A2, PDK1, IRF9, MCM2, BTG1, APOA5, E2F1, BMP2, CDC42, BTK, NTF3, SPRED1, ISCU, CCNJ, TP53, NR2E1, ICAM1, SLC16A2, RB1, SSX2IP, SMAD4, LRRK2, KIT, RHOBTB1, ANGPTL4, TRPS1, CCND1, MAP2K4, BAP1, KRAS, KPNB1, KIF26B, NUMB, UBE2I, FADD, CASP8AP2, ADORA2B, TBC1D2, MCL1, DMD, ZNF395, MMP13, GPC4, E2F5, SLC15A1, STAG2, CREG1, GIT1, RHOA, TNIP2, ALDH5A1, ITGAV, BRCA2, NOX4, PRKAA1, MAP3K2, MYLK, KLF9, UHRF1, NOTCH3, TNKS2, NFIB, STAT5A, FGG, MTOR, TGIF2, FOXO4, HIF1AN, MAPRE1, TNF, FBXO11, ZNF217, FGFRL1, IL24, CENPF, CDKN1B, ERBB4, PLAU, SERPINB9, IGF2BP3, JAZF1, KDR, GRN, MAX, ABCG1, CDK6, NPAT, TGFB2, ACSL4, FOS, CDK4, GJA1, LMNA, ZC3H12A, RAD21, E2F2, MAP3K5, MYC, SOX4, LIN28A, NOS3, EGFR, HDAC2, RELN, CCN2, CREB1, SUFU, EFNA1, HMBOX1, SOD2, CERS2, MAGI2, MAP4K4, MUC1, FOXP1, PDGFRA, EHD2, TGFBR2, SMAD1, LDHB, IL6, NECTIN4, FBXW7, EFNA3, XPA, ITGA6, HSD17B1, MAPK3, SNAP25, TGFBR1, MMP2, OPRM1, BCL6, RAP2A, E2F3, WNT10A, KLHL20, PLK1, KLF2, PARD3, SPARC, ELAVL1, DKK3, TNFSF10, HNF1B, STMN1, HIPK1, STAT3, AKR1C2, ZBTB4, DACT3, ILK, GSK3B, CD44, FOXN3, ARPC5, NOMO1, SOX9, RABEP1, ING5, AIFM3, ZFPM1, CCND2, ESD, EEF1A2, SOCS6, FZD3, MAFB, CCNA2, PTBP3, SH3GL2, SREBF2, SP7, SMURF1, MMP1, THRB, DRD2, PLXNC1, GAB1, USP25, YWHAZ, EGR2, CASR, EPHA2, ITGB8, ARRB1, PKD2, NANOG, CYP2C9, DAPK3, CSF1, OSBPL2, FBN1, ATG16L1, FMR1, CD34, CCL1, CLU, TGFB1, PIK3CA, PPP1R14C, PGR, MSN, MCM3, SNAI3, RPS6KB1, ABCC1, UBQLN1, PPIG, NOTCH2, XRCC5, UVRAG, PRAP1, SERPINH1, MAPK14, APP, MAP3K8, SHMT2, TOB2, PAPPA, ESR2, VLDLR, EPHB1, PTEN, FZD7, SELE, CUL2, SPRY1, DDB2, ITGB3, RASA1, MYB, HOXC13, NFAT5, MMP3, LAMC1, PCGF5, RAB27A, HMGA2, MXI1, RFFL, TNFAIP1, WASF3, IL32, CREBBP, DAB2IP, GALNT4, VGLL4, PTPRM, IRF1, NFKB1, TUSC2, ABCG2, TP53INP1, RAN, ATG5, CDK2, KCMF1, MSI1, SNAI1, GDNF, PRKG1, OSBPL8, CTNND1, CCL8, IKZF1, PDCD4, ABCB5, KLF4, GALNT7, RAD51, PIM1, TFF1, ANG, RCOR3, ETS1, NR1I2, TCEAL1, SOCS1, PRKCE, IGF1R, AKT1, FLOT1, ELF2, EPAS1, MAP2K6, MAPK1, TWIST1, KMT5A, UBE2C, PURA, MPRIP, EPHB2, TRIM8, PMAIP1, MET, TIMP2, RB1CC1, RECK, MAPK8, RASSF2, C1QTNF9, BAG5, CTDSP1, NRP1, RORC, HIPK3, PHF10, COL10A1, ZNRD2, AKT2, ATG12, FOXM1, TBK1, TM4SF1, TIAM1, RASGRF1, PPARGC1A, SKI, LGALS3, NKD2, RUNX1, CD69, RDX, ATP8A2, TRAPPC2B, SIRT3, BDNF, HDAC4, CCDC6, GNA13, CUL4A, FXN, GPR55, GPR137B, CDKN1C, MAP2K3, PTPN1, FN1, WDR37, ARHGAP5, INPPL1, DKK1, HFE, AP3B1, DVL2, FOXN1, GAS1, WNT9B, DNAJC27, RHOC, MEF2D, ABL2, DDAH1, GNAI2, RPS6KA3, COXFA4, HIF1A, RNF2, SEPTIN7, PPP2R2A, DLL1, CFL2, IRF2, DUSP1, SCAI, UGT2B17, NPAS3, FYN, SFRP1, ZFYVE9, HMGB3, BNIP3L, ERBB3, TCF3, ACSL1, HMGA1, CDX2, CXCL12, ERBB2, ZEB1, GOLPH3, IGF1, STAT5B, DUSP2, GREM1, ATAD2, FOXJ2, LPAR1, POU2F2, SAV1, ANKH, XIAP, STC2

Column: Table_1.xlsx-S11_Dynamic_miRNA_target_genes-Unnamed_5
Caption: with DESeq2 (ver. 1.22.2) package for R with default settings (Love et al., 2014; **Supplementary Table 1**)  Click here for additional data file
Genes (1192): SMO, MARCKSL1, SFPQ, CSF1R, MAP4K4, ZHX2, CACNB3, FZD4, CD24, RCOR1, ARHGAP32, FASN, MECP2, LOXL2, SAV1, PDGFA, RCC2, PTPN7, MAP2K6, SERPINE1, PIK3CD, CDK1, MAPK1, SEMA7A, PLAG1, EPHA2, PRKCH, PTPN9, HOXA1, CDKN1A, BAK1, ADAM10, PAX3, NCAM1, PDGFRB, PTX3, ATRX, MBNL3, GSE1, KLF13, TFRC, EDN1, RGS5, CHUK, CD93, KDM1B, PAK2, HMGN5, TMEM184B, TAB1, SOCS2, HK2, TBX21, PPP2R5C, CEACAM6, NMI, SOX2, GPC1, HOXD10, ANGPTL4, NKIRAS2, APP, SLC8A1, RNF144B, GALNT16, PDGFC, MAGEA6, MTPN, PRMT5, TRAPPC2B, FUT8, JPT1, PTPN12, IL32, SOX5, HTR2C, RALA, HOXB4, RDH10, RET, CXCR4, ARHGEF3, RAB14, BMPR1B, AKT3, FAF1, KDM4A, MMP1, ATXN1, ALDH5A1, LIN28B, IKZF2, ROCK1, VHL, TNFRSF10B, MTHFR, IL6R, HSP90AA1, MUC13, YAP1, FURIN, MYH1, TGFBR2, MUC2, VPS51, LPAR1, CTNNBIP1, INSIG1, AGTR1, PROX1, ROCK2, SLC11A2, TBC1D1, TGFBR1, RPIA, SPIN1, ATP6AP2, SCNN1A, BTG1, MBNL2, CAPRIN1, MAX, HIP1R, CCNJ, RAP1B, LASP1, RORC, RELN, NEU1, ABCB5, TRAF6, TLR4, DHFR, PLK2, MT-CO2, PIGF, KPNA2, USP25, GAB2, DIO1, CCND1, TDG, ASCL1, PRKAB1, LARP1, HDGF, FOXJ3, IFNG, MMP2, REG4, UNG, MAFB, DTNB, GEMIN2, ZMPSTE24, TMEM64, HDAC6, ITGB1, NLRC5, CDH1, CBFB, SYT1, MAP3K11, SIRT6, FZD6, NOS3, FLT1, RUNX2, ZFPM2, MMP26, REPIN1, TMEM92, BACE1, LGR4, MUC1, GATA6, LFNG, GABRA3, PIK3CG, AQP4, TACC3, ITGA11, BSG, POLD3, TIAM1, CBL, BIN3, SRSF10, IGF1R, LPL, CARM1, LACTB, CXCL10, VAC14, FEN1, FRAT2, TG, DKK1, LAMP1, EIF4E, PXDN, KDM5B, AXIN2, HMGB2, MITF, COL4A2, OTUB1, JAZF1, DGUOK, KLF6, VDAC1, SOX6, OSTM1, EIF5A2, CDC42, TRIM2, SMAD2, INHBB, CDC27, RHOC, DNAJC3, NR2C2, WDR37, CRK, SP3, CGN, POSTN, CHEK1, RSRC1, NCAN, RARA, PCK1, BTBD3, SEMA6A, NAV3, ESRRA, L1CAM, NRP2, MT2A, SLC22A7, HIPK2, STIM1, LAMC1, HDAC1, SRSF1, HS3ST2, NFATC3, FGF2, NIT1, POU5F1, SEMA4C, PTGS2, OSBPL8, GATA2, TUBB3, SPRY2, TLR2, TET1, RASA1, ATG4B, IGF2BP3, COL4A1, EED, PRDM4, CCN2, MYCN, CYP2C19, CCR6, GAPDH, GLS2, KLF11, ABCB9, CD276, NCOR2, PHF8, PAX7, ABTB1, BMP4, PPP2R5E, KIT, OXTR, MCL1, SPAG9, PBX3, DNMT3B, JAK2, ATM, CEBPA, EYA4, HTATIP2, ABCB1, VDR, CXCR2, MAOA, LIMS1, BTC, EGFR, ADORA2B, FGFR3, KLK6, HES1, SPRY1, ZNF350, PRAP1, SCARB1, PPP1R13L, ZEB2, TIMP2, PEBP1, JUN, RB1CC1, MDM2, PTGER4, COPS5, IMPDH2, CYP3A4, HNF4A, SOCS4, ILK, TERT, SCAI, JAG1, NID1, YY1, TNK2, SGMS1, PPP1CC, FSTL1, IKBKB, FAM162A, COL1A2, BCL2, CAMK4, SERPINF2, ALCAM, ERRFI1, STAT3, PINK1, IL7, PDGFRA, FOXO3, TGFBRAP1, AKT1, H2AX, FLT3, MZB1, EYA1, NOTCH3, MEGF9, EIF2S3, MLEC, SOX7, ADGRA2, RAN, ELF4, DYRK2, ITGAV, ULK2, POU4F2, PPP1R10, CPEB1, HAX1, DMAC2L, NDST1, KLF12, FN1, NCOA3, BBC3, ATG4A, MST1, DNMT1, NR2F2, FANCG, SET, TGFB3, ZBTB10, TGFB2, EP300, VEGFA, STAT1, ZNRD2, HIF1A, GP1BA, PDE4A, KLHL11, CLEC5A, GRIN2A, TACC1, RPS6KA1, ITPR1, CDC7, UBAP1, PDCD10, TCF4, CCL2, S100B, KLF3, PIK3R1, E2F3, MAGEA3, ALOX12, ACVR2A, IKZF4, AKT2, MEIS1, HRAS, MAD2L1, NLK, CACNA1C, CDKN2B, TEX261, SMURF1, PRKCD, CCNE2, RASSF2, IL34, CCNA2, ARHGAP19, NOTCH4, TGFB1, MYT1, HAS2, MT1M, CCNB1, PTEN, ABCG4, MTDH, LATS2, BCL2L12, ESR1, TWIST1, CDKN2A, BNIP3L, CRKL, POLD1, E2F2, EPHB2, HNF1B, CEBPB, FGFRL1, FNDC3B, CISH, FHIT, MAPK14, NES, CLDN1, RB1, PIK3R3, CCN1, CDYL, S100A1, PTPN13, APC, KRAS, CYP2J2, FGFR1, ATR, FBLN5, TNFAIP1, SUZ12, NR5A2, HBEGF, PAX6, MACC1, COPS8, TERF2, RNF2, NTRK2, AGO1, HNRNPD, SHC1, MYBL2, NCSTN, TRIB3, PATZ1, PDS5B, CDH11, ZYX, SLC9A1, PRKCB, PTPRF, LRIG1, GIT1, SNAI3, SPI1, RXRA, JAK1, KDM2A, SMAD1, ZFP36, IL13RA1, PLAC8, CDH5, KIF1B, MAP3K1, SPHK1, ENPEP, KDR, KLF5, PRKCZ, HDAC5, UCP2, RAB5B, GRB2, GPR85, RARB, BRCA1, MCM10, ICAM2, NR0B2, SLC45A3, CD44, IL13, P4HA1, STAT5B, DRAM2, HDAC4, CASP3, AIP, PPARA, MYH4, OIP5, PPM1D, SLC2A1, RREB1, THBS1, AP2M1, PKM, HSPA1B, ACVR1C, PIK3R2, METTL13, NFE2L2, ATG7, MXD1, E2F6, RBX1, CCNG1, DUSP1, LDLR, CNOT6, CPEB3, TNFAIP2, EIF4EBP1, IRF1, COL7A1, FUT4, PHLPP2, ITGA3, BAG1, DAB2IP, STAT4, FOSL1, MTCH2, ADA, EPOR, SNX6, TWIST2, ACTC1, TRIM68, FBN1, RUNX1, PIN1, GALC, RICTOR, NFATC2, ACKR3, MMP13, CSMD1, HOXB3, PRDX6, MYLK, RIN2, AHRR, IFNAR1, PPARGC1A, CYP2C9, SERPINH1, EZH2, ACSL4, ABL2, CCNT2, SERPINB9, IL4, PPARG, TET2, RFX6, SMAD4, IKZF3, MIEN1, TFPI, HMGB1, RASGRP1, TNFAIP3, CD151, ARC, PER1, ARPC5, EFNA1, MMD, SIRT1, IL6, LAMP2, ZFPM1, DUSP6, RARG, LCN2, GNAI2, CREB1, SMAD3, GABBR2, ATAT1, CD34, IRAK4, TWF1, SNAP25, IGFBP1, DNPEP, NFKB2, TGIF1, RAF1, TTK, MBD2, NASP, HSPA4, RECK, RASAL2, MAZ, MYCBP, SART3, KLF9, HMGCR, ITGB3, STAT5A, SETDB1, CTBP2, SLC1A2, CFL2, KLK10, SOCS3, PRKDC, NRIP1, OSBPL6, CCNA1, ZNF217, IRF5, ZNRF2, CDK6, CLCN3, NET1, MMP15, IL10, PPP1R14C, NR4A2, TRAF4, E2F5, SMAD7, NANOG, CAB39, ACLY, TJAP1, DDIT4, EDNRA, PMAIP1, BMPR2, DDR1, MTA1, MAP2K1, PLOD2, BCL3, COL4A4, BAP1, KL, WEE1, CYP19A1, LGALS9, TRA2B, TOP1, CPEB4, NFKB1, AKR1C2, PRKCA, LRP6, CTHRC1, IGF2BP1, PHLPP1, CYP1B1, SUV39H1, NOTCH1, ATG12, MALT1, LRP5, GLI1, DLL4, SREBF1, STMN1, GATA4, FKBP5, TCF7, HDAC7, GAS1, ITIH5, ITSN1, RHOT1, TMED7, LDHA, SGPL1, SIGLEC8, MDM4, CYBB, LOXL4, KREMEN2, VAMP2, DNMT3A, PRKRA, FGF11, UBQLN1, ATG9A, VEGFC, PABPC1, CASP7, BCAR1, MMP24, BCL2L2, PIK3CA, RMND5A, APAF1, HOXA10, SRCIN1, PCBP2, SPRED1, PTPRD, DLX5, AURKB, ADAM12, PAK1, STX1A, ARRB2, ITGA6, SFRP2, PPP1CA, BMP6, IMPA1, EPHA5, GRSF1, GLS, COL15A1, TRIM27, FGA, MSN, STX16, COL1A1, FBN2, SMARCA5, PIK3CB, SPARC, ERBIN, MTTP, THBS2, RHOA, ABL1, CYLD, SEC23A, RAB23, SIX1, NRAS, FGB, EZR, CCL7, ARID1A, PAM, IL12B, ETS1, ITGA9, CTNND1, PHLDB2, CARD10, VPS4B, FOXO1, ATP5F1B, COPS6, NR2E1, GSK3B, MAP3K9, CTDSPL, CDK4, CSNK2A1, NF1, CCND3, NCOA1, ADAMTS9, MAPRE1, S100A8, P2RX7, SMARCA4, FES, DPYSL2, BTG2, MAPK7, ATG4C, DEDD, CASP14, YWHAG, WNT1, CD38, ACSL1, BMP7, GATA3, TRAF5, DNAJB11, BCL11A, ACVR2B, DLC1, BCLAF1, NR4A3, SENP1, NEK6, LDHB, SAPCD2, VEZT, ATG5, SACK1F, PTMS, IL2, BDNF, ABCA1, FZD7, TSC1, GJA1, GPR78, TLN2, HGF, N4BP1, NFIA, PLAU, MID1, CDH2, BAX, PDCD4, BECN1, AGPAT2, KLHL20, SLC7A11, STARD13, ARID3A, ERBB2, COL5A3, OPRM1, KCNH1, KCNH2, HMGB3, BCL9, GALNT7, FOS, LOX, FH, ATG4D, SOX9, SP4, AQP3, UBR5, IGF1, CDKN2D, API5, TPD52, SHMT2, DND1, EVI5, BRD7, CDX2, SRC, SH3PXD2A, MECOM, NUMB, BAG3, SMAD5, CD274, PTK2, ELN, WNK1, APLN, TSPYL2, CCNE1, NDRG2, TUSC2, IL10RA, NFATC1, ACTG1, MMP9, AR, GALNT14, MAN1B1, LIPA, CYP24A1, AGO2, CTNNB1, FKBP1B, LLGL1, PDE4D, SLC31A1, GLUL, TET3, SFRP5, TJP1, NCOA6, CDC25C, MFF, ARL4C, LAMC2, CDK2, EGR2, TCEAL1, ELMO2, DLL1, TPPP3, ADGRL4, RAC1, DUSP2, RCOR3, NAMPT, KLC2, IRS2, COL5A2, LZTS1, CASP2, STK3, ROBO1, IDH1, ELAVL1, HNF4G, MTA2, TFEB, RBP2, DUSP4, SND1, LEF1, ST7L, THAP2, TM4SF1, PGRMC1, CDC34, FOXM1, ANGPT2, PRKD1, CX3CL1, TRIM11, ROR1, CCL22, TFDP2, PPIC, TRIB1, PTPN11, ACVR1, PPM1E, RCAN1, FGF9, ERBB3, PLK1, ZEB1, HMGN2, FOXA1, DCBLD2, SREBF2, ATG2B, MAPT, RND3, CXCL12, CRISP2, CDC25A, ALOX5, SALL4, RAVER2, RAX, BLCAP, HMOX1, KLB, TPM1, RPS6KB1, CADM1, CLDN2, VIM, PURA, BIRC5, GFRA3, ACVR1B, KHSRP, GPS1, COL10A1, PODXL, MET, PLPP3, BMI1, SIGLEC1, RAD51, MTOR, EPAS1, CDS2, SLC6A8, CASR, HMGA2, ARID3B, RORA, HOXB5, STAT6, CCDC88A, LIFR, CYP11B2, MXI1, FZD5, MEN1, FLOT2, IGF2, PAPPA, MBNL1, MYH2, LIMK1, HBP1, PRDM1, MMP11, SRGAP2, ST14, ANK3, NEUROG1, USP9X, CDKN2C, PIAS3, SNAI2, TGIF2, EID1, CFTR, DGAT1, TUSC3, DDX6, BCL2L1, FOXP1, GABARAPL1, CCL5, PEA15, MYO6, FERMT2, TBK1, CDKN1C, NTRK3, PPP1R13B, SOCS1, PIM1, RFX7, SFRP1, RAB1A, UBE2I, SEPTIN7, CHD1, MAP7, MRC1, DPYD, G6PC1, ITGB4, XRCC5, TP53, HFE, PCNA, FOXC1, ADAM9, CALCR, XIAP, RGS2, FGFR2, SDC1, DMTF1, FGF7, DKK3, PPM1K, ZNF215, CPNE3, MYB, SRF, CCND2, BRD3, TP53INP1, PHB1, WDR77, BMF, FBXW7, MMP14, E2F1, RNASEL, MN1, SNCA, NTF3, TCL1A, TARBP1, YWHAZ, CCNT1, QKI, FGG, YY1AP1, BRAF, BMP1, ANAPC1, TFAP2C, CLOCK, HMGA1, EIF2S1, INPPL1, PAK4, CXCL8, WNT3A, CORO1A, MAPK9, BCL2L11, PTH1R, RASSF8, GSS, FMR1, TREM2, ST8SIA4, MAP2K4, AXL, CDK8, ADORA2A, SIRT7, KPNB1, WNT4, LEPR, GRN, ICAM1, IFNB1, PIEZO1, LIN28A, CDKN1B, CHORDC1, PDGFB, COL3A1, AHR, PSAP, ARL2, EPO, TRIM29, RAB5A, KLF4, SOX4, FOXN1, MPL, MUC4, SETD2, ARHGDIA, MYC, MEF2C, IER2, MYH9, RIGI, TNF, IMPDH1, IL11, SLC6A4, MAGEA12, KEAP1, ZAP70, PRKAA2, MGMT, LGALS1, THRB, GRM7, PTPRT, PCTP, ARHGDIB, IGF2BP2, FSCN1, ATP8A1, MMP7, SNAI1, TCF7L1, ALDH1A1, ZBTB7A, ULBP2, BCL7A, IRF4, NOTCH2, FOSB, DICER1, CREB5, JPH2, DKK2, MIF, GDF5, KDM5C, SP1, NAIF1, COL21A1, SLC15A1, CAMK2D, MAGEA2
